Gene lists read by software from the paper's tables and supplementary files (Rummagene). Names were converted to human gene symbols, whatever the organism studied; row order is not kept.

Genes (11): RORC, CCL2, CD83, TLR2, TBX21, LCN2, CD4, CD163, DEFB4B, IFNG, CCL20
Column: JDV-36-462.nxml--Non_lesional_HS_vs_healthy_AGR_skin
Caption: that were found significantly different earlier between healthy AGR and lesional HS samples (Table **2**)  Comparison of immune component expression in healthy AGR skin and non‐lesional and lesional HS by RNASeq, RT‐qPCR and IHCVariableP‐valueKC‐related mediators and sensorsS100A7S100A8S100A9DEFB4BLCN2CAMPTLR2TLR4IL‐1BIL‐6TNFAIL‐23ACCL2Infiltrating cellsCD4CD11cCD83CD163Th1‐related mediators and transcription factorsIL‐12BTBX21IFNGTh17‐related mediators and transcription factorsIL‐17AIL‐10TGFB1RORCCCL20

Paper: PMC9298903
